Source: Rummagene, which extracts columns of genes from supplementary tables. Genes are given as human symbols even where the study used another organism, and not in the table's order.

Genes (5): CX3CR1, DKK1, TBX4, TGFB1, GDF5
Column: diagnostics-14-00898.nxml-Table_2-Gene; diagnostics-14-00898.nxml-Table_3-Gene

Paper: PMC11083091
